Paper: PMC8777128
Gene lists read by software from the paper's tables and supplementary files (Rummagene). Names were converted to human gene symbols, whatever the organism studied; row order is not kept.

Column: DataSheet_1.docx-0-ADA
Caption: expression and presented as log2-normalized. The list of all protein biomarkers is provided in **Table S1**  Click here for additional data file
Genes (12): CD244 ANGPT2 CCL4 CCL20 ADGRG1 CCL3 CCL19 CCL17 ARG1 ANGPT1 CA9 CCL23

Column: DataSheet_1.docx-0-CD27
Caption: expression and presented as log2-normalized. The list of all protein biomarkers is provided in **Table S1**  Click here for additional data file
Genes (13): CXCL10 CD83 CXCL1 CD4 CD40LG CD28 CD70 CD5 CRTAM CSF1 CX3CL1 CD40 CD8A

Column: DataSheet_1.docx-0-CXCL11
Caption: expression and presented as log2-normalized. The list of all protein biomarkers is provided in **Table S1**  Click here for additional data file
Genes (11): CXCL9 FGF2 CXCL12 GZMH EGF GZMA CXCL5 DCN CXCL13 GZMB FASLG

Column: DataSheet_1.docx-0-HGF
Caption: expression and presented as log2-normalized. The list of all protein biomarkers is provided in **Table S1**  Click here for additional data file
Genes (11): IL2 IL15 IL33 IL13 ICOSLG IL18 IL4 IFNG HMOX1 IL10 IL12RB1

Column: DataSheet_1.docx-0-IL5
Caption: expression and presented as log2-normalized. The list of all protein biomarkers is provided in **Table S1**  Click here for additional data file
Genes (11): CXCL8 CCL13 KIR3DL1 CCL7 CCL2 LAG3 IL6 KLRD1 LAMP3 IL7 CCL8

Column: DataSheet_1.docx-0-MMP12
Caption: expression and presented as log2-normalized. The list of all protein biomarkers is provided in **Table S1**  Click here for additional data file
Genes (11): TNF PGF PDCD1LG2 CD274 TEK TNFRSF12A MMP7 PDCD1 NCR1 NOS3 PTN

Column: DataSheet_1.docx-0-TNFRSF21
Caption: expression and presented as log2-normalized. The list of all protein biomarkers is provided in **Table S1**  Click here for additional data file
Genes (7): TNFRSF12A VEGFA TNFRSF4 TNFSF12 TNFRSF9 TNFSF14 TNFSF10
